Source: Rummagene, which extracts columns of genes from supplementary tables. Genes are given as human symbols even where the study used another organism, and not in the table's order.

Genes (10): PDZK1, BEX1, DHRS2, CXCL13, NAV3, KRT15, S100A8, MMP12, AGTR1, SCGB2A1
Column: 1752-0509-5-89.nxml--Gene
Caption: being implicated as critical regulators or markers of metastatic potential and tumor progression (Table **1**)  Hub list for breast cancer study (GSE2990 and GSE6532) histological grade 1 and 3DHRS2CXCL13AGTR1KRT15SCGB2A1MMP12PDZK1BEX1S100A8NAV3

Paper: PMC3128864
